Paper: PMC7699402
Gene lists read by software from the paper's tables and supplementary files (Rummagene). Names were converted to human gene symbols, whatever the organism studied; row order is not kept.

Column: ijms-21-08746.nxml--Abbreviation
Caption: hair shaft dysplasia affecting young children, also known as pili trianguli et canaliculi [30,66] (**Table 3**)  PADI genes and human genetic disordersPADI1PADI2PADI3191480618352PADI4180300PADI6617234
Genes (12): BFSP1, BFSP2, DES, FLG, GFAP, LMNA, LMNB1, NEFL, NES, PRPH, TCHH, VIM

Column: ijms-21-08746.nxml--Diseases_or_Human_Gene_Identification
Genes (5): PADI1, PADI2, PADI3, PADI4, PADI6
